Paper: PMC6693475
Gene lists read by software from the paper's tables and supplementary files (Rummagene). Names were converted to human gene symbols, whatever the organism studied; row order is not kept.

Column: Table_2.docx-0-Unnamed_0
Caption: the mRNA expression of different inflammatory markers in the jejunum, ileum and the colon (**Supplementary Table 2**)  Click here for additional data file
Genes (12): CCL2, CD68, IL10, IL1B, IL6, MT-CO2, MUC2, OCLN, REG3G, SAT1, TJP1, TNF
